Paper: PMC11664247
Source: Rummagene, which extracts columns of genes from supplementary tables. Genes are given as human symbols even where the study used another organism, and not in the table's order.

Column: fmed-11-1481645.nxml-Table_1-Gene
Genes (5): DEFB1 FLG GAPDH IVL TSLP
